Paper: PMC8783930
Source: Rummagene, which extracts columns of genes from supplementary tables. Genes are given as human symbols even where the study used another organism, and not in the table's order.

Column: cd-20-1631_supplementary_tables_suppst1.xlsx-S2_Somatic_Findings_Summary-Gene
Caption: Supplementary Tables S1-S17  Click here for additional data file
Genes (147): ADD3 AKT1 ALK AMER1 ANK2 APC ARID1A ARID2 ASXL1 ASXL2 ATM ATR ATRX BAP1 BCL2 BCOR BCORL1 BRAF BTG1 BUB1B CBL CCND3 CD200 CDH11 CDK6 CNOT3 CREB1 CREBBP CRLF2 CTCF CTDNEP1 CTNNB1 CTNNBIP1 DHX15 DICER1 DNM2 DNMT3A EBF1 EGFR EP300 ERCC1 ERCC8 ERG ETV6 EZH2 FBXW7 FGFR1 FGFR2 FGFR3 FHIT FLT3 GATA1 GLI1 GLI2 GNA11 GNB1 H3-3A HDAC7 HRAS IDH1 IKZF1 IL7R ITK JAK1 JAK2 JAK3 KAT6B KDM4B KDM6A KIT KMT2A KMT2B KMT2C KMT2D KRAS LEF1 MAP3K4 MGA MSH2 MYB MYC MYCN NCOR1 NF1 NOTCH1 NOTCH2 NPM1 NR3C1 NR3C2 NRAS NSD1 NSD2 NT5C2 OTX2 PAX5 PBRM1 PDGFRA PHF6 PIK3CA PIK3R1 PMS2 POLE PPM1D PRDM16 PTCH1 PTCH2 PTEN PTPN11 RAD21 RAD50 RAG2 RB1 RPL22 RRAS2 RUNX1 SCN9A SDHAF2 SETBP1 SETD2 SH2B3 SMAD2 SMARCA4 SMARCB1 SMC3 SMO SNCAIP STAG1 STAG2 STAT5B STK11 SUFU SUZ12 TBL1XR1 TCF12 TCF4 TET2 TGFBR2 TOP1 TP53 TRRAP TSC1 UBA2 USP7 USP9X WT1 XBP1 ZFP36L2

Column: cd-20-1631_supplementary_tables_suppst1.xlsx-S3_Enhancer_Hijacks-Oncogene
Caption: Supplementary Tables S1-S17  Click here for additional data file
Genes (8): CEBPD DUX4 EPOR GFI1B LMO2 MECOM NKX2-1 TLX3

Column: cd-20-1631_supplementary_tables_suppst1.xlsx-S4_Exon_Micro-deletion-Gene
Caption: Supplementary Tables S1-S17  Click here for additional data file
Genes (26): ADD3 ARID1A BCL2 BTG1 CBL CDKN2A CREBBP CTCF ETV6 FBXW7 IKZF1 KDM4B KDM6A NPM1 NR3C2 NSD2 PMS2 RAG1 RAG2 RB1 SH2B3 STAG2 TCF4 TP53 USP9X XBP1

Column: cd-20-1631_supplementary_tables_suppst1.xlsx-S6_Rare_or_Novel_Events-Gene
Caption: Supplementary Tables S1-S17  Click here for additional data file
Genes (49): AKT1 ATM BCL2 BCORL1 BRAF BUB1B CDH11 CREB1 CTDNEP1 CTNNBIP1 DHX15 EZH2 FANCG FGFR2 GNB1 ITK KAT6B KMT2A KMT2B KMT2C MAP3K4 MGA MUTYH NCOR1 NOTCH2 NRAS PBRM1 PPM1D PRDM16 PTCH2 RAD50 RRAS2 SCN9A SDHAF2 SLX4 SMAD2 SMARCA4 SMC3 SNCAIP STAT5B SUZ12 TCF12 TET2 TGFBR2 TSC1 UBA2 USP9X XBP1 ZFP36L2

Column: cd-20-1631_supplementary_tables_suppst1.xlsx-S7_Cancer_Predisposition_Genes-HGNC_symbol
Caption: Supplementary Tables S1-S17  Click here for additional data file
Genes (154): AIP AKT1 ALK ANKRD26 APC ATM AXIN2 BAP1 BARD1 BLM BMPR1A BRAF BRCA1 BRCA2 BRIP1 BUB1B CBL CDC73 CDH1 CDK4 CDKN1B CDKN1C CDKN2A CEBPA CHEK2 CREBBP CTC1 CTR9 CYLD DDB2 DICER1 DIS3L2 DKC1 EGFR EP300 EPCAM ERCC1 ERCC2 ERCC3 ERCC4 ERCC5 ERCC6 ERCC8 ETV6 EZH2 FANCA FANCB FANCC FANCD2 FANCE FANCF FANCG FANCI FANCL FANCM FH FLCN GATA2 GPC3 GREM1 HABP2 HRAS KIT KRAS LIG4 LZTR1 MAP2K1 MAP2K2 MAX MC1R MEN1 MET MLH1 MRE11 MSH2 MSH6 MUTYH NBN NF1 NF2 NHP2 NOP10 NRAS NSD1 PALB2 PAX5 PDGFRA PDGFRB PHOX2B PIK3CA PMS2 POLD1 POLE POLH POT1 PRKAR1A PTCH1 PTCH2 PTEN PTPN11 RAD50 RAD51 RAD51C RAD51D RAF1 RB1 RECQL4 REST RET RIT1 RPL11 RPL35A RPL5 RPS10 RPS17 RPS19 RPS24 RPS26 RPS7 RTEL1 RUNX1 SBDS SDHA SDHAF2 SDHB SDHC SDHD SH2B3 SH2D1A SHOC2 SLX4 SMAD4 SMARCA4 SMARCB1 SMARCE1 SMO SOS1 SRP72 STK11 SUFU TERT TINF2 TMEM127 TP53 TSC1 TSC2 VHL WAS WRAP53 WRN WT1 XPA XPC XRCC2

Column: cd-20-1631_supplementary_tables_suppst1.xlsx-S8_Germline_P_LP-Gene_Symbol
Caption: Supplementary Tables S1-S17  Click here for additional data file
Genes (29): APC ATM BAP1 BRCA2 BRIP1 CBL CHEK2 ERCC2 ERCC4 FANCG FANCM FLCN LIG4 MSH2 MUTYH NF1 PALB2 PMS2 PTCH1 PTPN11 RB1 RECQL4 RTEL1 SDHA SLX4 SMARCA4 TP53 WRN WT1

Column: cd-20-1631_supplementary_tables_suppst1.xlsx-S9_Germline_VUS-Gene
Caption: Supplementary Tables S1-S17  Click here for additional data file
Genes (110): AIP AKT1 ALK ANKRD26 APC ATM AXIN2 BAP1 BARD1 BLM BMPR1A BRCA1 BRCA2 BRIP1 BUB1B CBL CDH1 CDK4 CDKN1B CDKN2A CEBPA CHEK2 CREBBP CTR9 CYLD DDB2 DICER1 DIS3L2 EGFR EP300 ERCC2 ERCC4 ERCC5 ERCC6 ERCC8 FANCA FANCB FANCC FANCD2 FANCE FANCG FANCI FANCL FANCM FH FLCN HABP2 KIT KRAS LIG4 MAP2K2 MAX MC1R MEN1 MET MLH1 MRE11 MSH2 MSH6 MUTYH NBN NF1 NF2 NSD1 PALB2 PAX5 PDGFRA PDGFRB PHOX2B PMS2 POLE POLH PTCH1 PTCH2 PTPN11 RAD50 RAF1 RB1 RECQL4 REST RET RPL11 RPS10 RPS24 RTEL1 RUNX1 SDHA SDHD SH2B3 SHOC2 SLX4 SMAD4 SMARCA4 SMO SOS1 SRP72 STK11 SUFU TERT TINF2 TMEM127 TSC1 TSC2 VHL WRAP53 WRN WT1 XPA XPC XRCC2

Column: cd-20-1631_supplementary_tables_suppst1.xlsx-S12_G4K_to_Panel_by_variant-Unnamed_3
Caption: Supplementary Tables S1-S17  Click here for additional data file
Genes (201): ADD3 AKT1 ALK AMER1 ANK2 APC ARID1A ARID2 ASXL1 ASXL2 ATM ATR ATRX BAP1 BCL11B BCL2 BCOR BCORL1 BCR BRAF BRCA2 BRIP1 BTG1 BTLA BUB1B CBFA2T3 CBFB CBL CCND3 CD200 CDH1 CDH11 CDK6 CDKN2A CHEK2 CIC CLIP2 CNOT3 COL1A1 CREB1 CREBBP CRLF2 CTCF CTDNEP1 CTNNB1 CTNNBIP1 DDX31 DHX15 DICER1 DNM2 DNMT3A EBF1 EGFR EP300 EPS15L1 ERCC1 ERCC2 ERCC4 ERCC8 ERG ETV6 EWSR1 EZH2 FANCG FANCM FBXW7 FGFR1 FGFR2 FGFR3 FHIT FLCN FLT3 GATA1 GATA3 GLI1 GLI2 GNA11 GNB1 GOPC H3-3A HDAC7 HRAS IDH1 IGH IKZF1 IL7R ITK JAK1 JAK2 JAK3 KAT6B KDM2B KDM4B KDM6A KIAA1549 KIT KMT2A KMT2B KMT2C KMT2D KRAS LEF1 LIG4 MAP3K4 MAP3K8 MEF2D MGA MN1 MOB2 MSH2 MUTYH MYB MYC MYCN NCOR1 NF1 NOTCH1 NOTCH2 NPM1 NR1D1 NR3C1 NR3C2 NRAS NSD1 NSD2 NT5C2 OTX2 PALB2 PAX3 PAX5 PBRM1 PDGFRA PHF6 PIK3CA PIK3R1 PML PMS2 POLE PPM1D PRDM16 PRKAR2B PTCH1 PTCH2 PTEN PTPN11 RAD21 RAD50 RAG1 RAG2 RB1 RBM15 RECQL4 RPL22 RRAS2 RTEL1 RUNX1 SCN9A SDHA SDHAF2 SETBP1 SETD2 SH2B3 SH2D1A SLX4 SMAD2 SMARCA4 SMARCB1 SMC3 SMO SNCAIP STAG1 STAG2 STAT5B STIL STK11 STRN SUFU SUZ12 TBL1XR1 TCF12 TCF4 TCF7 TERT TET2 TGFBR2 TOP1 TP53 TRA TRRAP TSC1 TTYH1 TUB UBA2 USP7 USP9X WRN WT1 XBP1 YAP1 ZFP36L2 ZFTA

Column: cd-20-1631_supplementary_tables_suppst1.xlsx-S12_G4K_to_Panel_by_variant-Unnamed_4
Caption: Supplementary Tables S1-S17  Click here for additional data file
Genes (46): ABL1 ALK BCL9 BRAF CD200 CDKN2B CEBPB CEBPD CTCF CXXC5 DUX4 EPOR FLI1 FOXO1 FOXO3 FSTL5 GFI1B GLIS2 GNG2 KIT KLF17 LMO2 MAML1 MAMLD1 MECOM MET MRTFA MYH11 NKX2-1 NUTM1 PRKN RAG2 RARA RELA ROS1 RUNX1 RUNX1T1 SETD2 SPI1 STAG2 SUFU TAL1 TERT TLX3 USP6 WT1

Column: cd-20-1631_supplementary_tables_suppst1.xlsx-S15_Family_History-Gene
Caption: Supplementary Tables S1-S17  Click here for additional data file
Genes (27): APC ATM BAP1 BRCA2 BRIP1 CHEK2 ERCC2 ERCC4 FANCG FANCM FLCN LIG4 MUTYH NF1 PALB2 PMS2 PTCH1 PTPN11 RB1 RECQL4 RTEL1 SDHA SLX4 SMARCA4 TP53 WRN WT1

Column: cd-20-1631_supplementary_tables_suppst1.xlsx-S17_TLX3_in_SJTALL030071-Unnamed_0
Caption: Supplementary Tables S1-S17  Click here for additional data file
Genes (17): ANKFN1 CD8B COG4 DLEU7 DPPA4 H3-5 IFTAP IL7R KANK4 LARS1 LTA4H PLGLB1 PON1 PRKAB2 RAG1 TAF7 TLX3
